Source: Rummagene, which extracts columns of genes from supplementary tables. Genes are given as human symbols even where the study used another organism, and not in the table's order.

Genes (11): F5 ATP5PF F3 F12 F9 MAMLD1 F10 F7 F2 F11 F8
Column: bjm-42-1420.nxml--Farm
Caption: were identified on specimens from the same animal and same farm, as showed by **Table 1**  Serovar distribution of H. parasuis isolates according with animal, farm of origin, State and year of isolationSP2SPPR3PRMT4MTMG5MG

Paper: PMC3768743
